Gene lists read by software from the paper's tables and supplementary files (Rummagene). Names were converted to human gene symbols, whatever the organism studied; row order is not kept.

Genes (25): FHL2, SCN10A, NKX2-5, DSG2, TXNRD2, ANKRD1, CAV3, KCNE5, JPH2, SGCB, LIAS, MYL3, GLB1, PHKA1, TCAP, AGK, CTNNA3, GATA4, KLF10, AARS2, MRPS22, CACNA2D1, SOS1, TPM1, PSEN1
Column: genes-15-00774.nxml-Table_1-Genes_Studied

Genes (25): AGL, SPRED1, MTO1, KRAS, SGCD, MYLK2, DES, GNPTAB, PITX2, TRDN, NOTCH1, SCN1B, CAVIN4, PSEN2, GATA6, JUP, KCNH2, VCL, DSP, FHOD3, CACNB2, TGFB3, ABCC9, LMNA, ATPAF2
Column: genes-15-00774.nxml-Table_1-Unnamed_1

Genes (24): GATAD1, TMEM43, FKRP, ACAD9, KCNJ2, LAMA2, SRY, MYOT, COQ2, MYBPC3, BAG3, TRIM63, CALM1, SHOC2, AGPAT2, SCN2B, KCNA5, NPPA, DTNA, MAP2K1, GPD1L, PKP2, PTPN11, DLD
Column: genes-15-00774.nxml-Table_1-Unnamed_2

Genes (24): PLN, MAP2K2, TRPM4, SURF1, SCN3B, KCNJ5, MYH11, TMEM70, KCND3, EMD, MYOZ2, DMD, GFM1, NRAS, SLC22A5, BRAF, LAMA4, FKTN, RAF1, AKAP9, CALM2, ACADVL, COX15, GUSB
Column: genes-15-00774.nxml-Table_1-Unnamed_3

Genes (23): FLNC, PMM2, ALMS1, MYPN, OBSL1, TNNC1, MIB1, BSCL2, CALR3, TSFM, LAMP2, SCN4B, MYH6, KCNJ8, KCNE1, COX6B1, RANGRF, EYA4, ACTA1, DNAJC19, SLC25A4, HCN4, GJA1
Column: genes-15-00774.nxml-Table_1-Unnamed_4

Genes (24): RBM20, PRDM16, TTN, KCNE2, CAPN3, TNNI3, NEBL, ACTC1, GJA5, DOLK, LDB3, SLMAP, TBX20, ANK2, FAH, FOXD4, SCN5A, CACNA1C, HFE, MLYCD, MYH7, PDHA1, CRYAB, KCNK3
Column: genes-15-00774.nxml-Table_1-Unnamed_5

Genes (24): ACTN2, PRKAG2, LDLR, MRPL3, CSRP3, SGCA, ANK3, GLA, SNTA1, CACNA1D, TNNT2, RYR2, NEXN, KCNQ1, PDLIM3, MYL2, KCNE3, GAA, DSC2, TBX5, CASQ2, FHL1, HRAS, TTR
Column: genes-15-00774.nxml-Table_1-Unnamed_6

Genes (17): DES, TTN, PKP2, FLNC, PLN, TXNRD2, PRDM16, MYBPC3, RYR2, DSP, FHL1, TBX5, LMNA, DMD, LAMP2, MYH7, FHOD3
Column: genes-15-00774.nxml-Table_3-Gene

Paper: PMC11203228
